Paper: PMC9875453
Source: Rummagene, which extracts columns of genes from supplementary tables. Genes are given as human symbols even where the study used another organism, and not in the table's order.

Column: 13098_2022_Article_966.nxml--Human_name
Caption: Biosystems, Foster City, CA, USA. The primers used for qRT-PCR are listed in Table **1**  qRT-PCR primer sequencesGAPDHSNAILSLUGTWISTSMAD2ZEB2KLF7PTENZBTB20DNMT3a
Genes (9): GAPDH, KLF7, PTEN, SMAD2, SNAI1, SNAI2, TWIST1, ZBTB20, ZEB2
